Source: Rummagene, which extracts columns of genes from supplementary tables. Genes are given as human symbols even where the study used another organism, and not in the table's order.

Genes (205): NXPH1, MAD2L1, FAM111B, PODXL2, LTF, IQGAP3, CXCL8, CCNA2, LY96, NCAPG, TROAP, BIRC5, CDC45, ZWINT, MKI67, CDK1, RRM2, SDC4, NUSAP1, ASF1B, ORC6, SPP1, CDCA5, CACNG4, SOX4, MAST1, FOXM1, BCL2A1, ZBTB12, INSM1, LMNB1, CDCA8, VGF, FSD1, ACAP3, CDH24, NDC80, TOP2A, TNR, CCNB1, NCAN, KIF18B, ARHGAP33, CDC6, SPC25, MYBL2, MND1, BUB1, CCNB2, TONSL, PDCD1LG2, ADGRB1, KCNQ2, MARCKSL1, FCGR3A, PLA2G2A, GPC2, RNASE2, CENPH, RCOR2, KIF20A, PDGFRA, WSCD1, SAA1, FANCI, CARD16, SCIN, SOD2, DPF1, S100A8, CHI3L2, GNG4, SALL3, ATCAY, AURKB, BUB1B, RAC3, AURKA, IGFBP6, CLEC2B, PLAAT4, SACK1D, SERPINA1, FAM171A2, VSIG4, HJURP, RECQL4, COPZ2, DLGAP5, SPSB4, SKA3, UBE2C, CHI3L1, SPAG5, ALOX5, SLPI, UBE2S, CXCL2, CDC20, CENPF, EZH2, CENPU, KIF2C, SOX11, POC1A, S100A9, PLK1, MYCN, MCM7, MGST1, CENPA, C1S, LRRN1, F13A1, RAD54L, SBK1, CNTFR, NEU4, PIMREG, EMILIN3, OLIG1, ZNF300, CP, DLL3, CH25H, CHAF1A, OLIG2, GRIK3, BCAN, MXD3, SHD, KIF11, SOX8, CENPM, NUF2, GLCCI1, CCL2, MCM2, PBK, KIFC1, SCN3A, ORC1, ZDHHC22, GBP3, CSPG5, ASIC4, KIF23, PRC1, NCAPH, KIF4A, SPC24, GTSE1, ABCC3, BRME1, BRSK2, BTBD17, MMP16, TMEM145, E2F1, CCNF, C3, PCDHGC4, SLC11A1, SAPCD2, CHTF18, RIMS4, SNX10, CHD7, CXCL14, SEZ6L, PRR36, CDT1, CKAP2L, LINGO1, TEDC2, UBE2T, AIF1, PKMYT1, CDC25A, DEPDC1B, FANCD2, TRAIP, NEK2, HMMR, DOT1L, SKA1, TPX2, MELK, GASK1B, HES6, GINS1, BCL7A, DDIT4L, PLA2G5, DPYSL4, HAMP, COL9A3, UHRF1, ASCL1, CDC7, MEX3A, SLC2A5, S100A10, DTL, KIF15
Column: mmc2.xlsx-Table_S6-Table_S6_209_differential_expressed_genes_DEGs_between_the_m5C-cluster1_and_m5C-cluster2

Paper: PMC10965830
